Paper: PMC3005325
Source: Rummagene, which extracts columns of genes from supplementary tables. Genes are given as human symbols even where the study used another organism, and not in the table's order.

Column: v1.xml-Table_1-Expression_phenotype
Genes (8): CCP110 GADD45B IFNAR2 OCLN PHYH SLC25A15 TLCD3A ZNF493

Column: v1.xml-Table_3-Radiation-induced_gene_expression_phenotype
Genes (12): ARHGDIA FAS HMMR HRAS JUN NT5E RFX3 SPARC TNFSF4 TNFSF9 TRAF4 XIAP

Column: v1.xml-Table_3-Potential_regulator
Genes (13): CD44 CDK9 DYNC2LI1 FAS HIVEP2 LCP2 LTA4H NDUFB6 RB1 SERPINE2 SSB UBA52 VDR

Column: v1.xml-Table_4-Regulator
Genes (6): LCP2 LTA4H NDUFB6 PHLDA3 TEAD1 VDR
